Gene lists read by software from the paper's tables and supplementary files (Rummagene). Names were converted to human gene symbols, whatever the organism studied; row order is not kept.

Genes (5): MAZ SALL4 SP1 SP2 VEZF1
Column: 41598_2021_85173_MOESM1_ESM.docx-4-
Caption: 46-way placental conservation score, was taken from the UCSC Genome Browser website33 (Supplementary Table **S1**)  Supplementary Information

Paper: PMC7952457
